Paper: PMC4071333
Source: Rummagene, which extracts columns of genes from supplementary tables. Genes are given as human symbols even where the study used another organism, and not in the table's order.

Column: 1471-2458-14-609.nxml--Gene; 1471-2458-14-609.nxml--Unnamed_1
Caption: genetic model are shown in Table 3. No statistically significant associations at αBF ~ 0.00**5**  Genetic association analyses for income: odds ratios, 95% confidence intervals and p-values for the genetic association analyses for income (by sex-specific quartiles; highest quartile as reference) using SNPs (additive genetic model) and age in a logistic regression model (CHR, chromosome)GenePPARGIGF2BP2CDKAL1SLC30A8CDKN2A/2BHHEXTCF7L2FTO
Genes (7): CDKAL1, FTO, HHEX, IGF2BP2, PPARG, SLC30A8, TCF7L2
